Source: Rummagene, which extracts columns of genes from supplementary tables. Genes are given as human symbols even where the study used another organism, and not in the table's order.

Genes (16): CCL2 CCL5 CSF3 CXCL10 IL10 IL13 IL15 IL17A IL1RN IL2 IL4 IL5 IL6 IL7 IL9 VEGFA
Column: main.nxml--Cytokine
Caption: Tables 3 and **4**  Comparison of EC-stimulated analyte expression fluorescence values between diagnostic groupsIL-1bIL-1raIL-2IL-4IL-5IL-6IL-7IL-8IL-9IL-10IL-12P70IL-13IL-15IL-17EOTAXINFGFBasicGCSFGMCS-FIFN-γIP-10MCP-1MIP-1aMIP-1bPDGFBBRANTESTNFaVEGF

Paper: PMC7381493
